Paper: PMC8783769
Gene lists read by software from the paper's tables and supplementary files (Rummagene). Names were converted to human gene symbols, whatever the organism studied; row order is not kept.

Column: 11010_2021_Article_4336.nxml--Cytokine
Caption: to SARS-CoV and MERS-CoV, researchers investigated previously implicated cytokines as a starting point for SARS-CoV-**2**  The role of major cytokines in inflammationIL-1IL-2IL-4IL-6IL-7IL-10IL-12IL-17IL-18IFN-γTNF-αM-CSFG-CSFGM-CSF
Genes (8): IL4, IL1B, IL2, IL10, IL6, IL18, IL7, IL17A
